Paper: PMC8342988
Source: Rummagene, which extracts columns of genes from supplementary tables. Genes are given as human symbols even where the study used another organism, and not in the table's order.

Column: 11356_2021_Article_15703.nxml--Unnamed_0
Caption: value matrix (τ) and weights before normalization (T) are given in Tables 8 and **9**  Weights before normalizationC1C2C3C4C5C6C7
Genes (6): C3 C2 C6 C4A C7 C5
